Paper: PMC12023764
Gene lists read by software from the paper's tables and supplementary files (Rummagene). Names were converted to human gene symbols, whatever the organism studied; row order is not kept.

Column: HTL2-12-e12104.nxml-TABLE_1-Proposed_method; HTL2-12-e12104.nxml-TABLE_2-Proposed_method
Genes (10): ACTB, CREBBP, CTNNB1, EP300, ESR1, GRIN2B, HRAS, MAPK3, MAPT, NRXN1
